Paper: PMC9898340
Source: Rummagene, which extracts columns of genes from supplementary tables. Genes are given as human symbols even where the study used another organism, and not in the table's order.

Column: 10585_2022_10192_MOESM6_ESM.docx-0-Gene
Caption: Supplementary file6 (DOCX 16 kb)
Genes (17): CCL14 CCL22 CCL5 CCL18 CCL1 CD163 MRC1 IL13 CCL13 IL10 CXCL10 CCL17 CD68 PITX1 CCL24 GAPDH CCL23
